Paper: PMC12095154
Gene lists read by software from the paper's tables and supplementary files (Rummagene). Names were converted to human gene symbols, whatever the organism studied; row order is not kept.

Column: Table1.xlsx-Table_S1-Table-S1_26_m6A_regulators
Genes (26): ALKBH3, ALKBH5, EIF3A, FTO, HNRNPA2B1, HNRNPC, IGF2BP1, IGF2BP2, IGF2BP3, LRPPRC, METTL14, METTL16, METTL3, METTL4, METTL5, RBM15, RBM15B, RBM33, VIRMA, WTAP, YTHDC1, YTHDC2, YTHDF1, YTHDF2, YTHDF3, ZC3H13

Column: Table1.xlsx-Table_S2-Table-S2_The_number_of_nodes_of_Protein_protein_interaction_network
Genes (525): AANAT, ACAN, AGMAT, AHSG, AIM2, ANLN, AOC1, APLP1, APOA2, APOBEC3A, APOBEC3B, APOC2, ARTN, ASF1B, ASPM, ATAD2, ATAD5, AURKA, AURKB, AWAT2, B3GNT4, BARD1, BCL2A1, BEND3, BFSP2, BIRC5, BLM, BORA, BRCA2, BRIP1, BSND, BUB1, BUB1B, CACNA1A, CACNA1B, CACNA1E, CALCA, CALCB, CAMP, CASP5, CBS, CBX2, CCK, CCKBR, CCL1, CCL11, CCL17, CCL20, CCL25, CCL7, CCNA2, CCNB1, CCNB2, CCNE1, CCNE2, CCNF, CCR3, CCR4, CCR7, CCR8, CD177, CD19, CD1A, CD1B, CD207, CD80, CDC20, CDC25A, CDC25C, CDC45, CDC6, CDC7, CDCA2, CDCA3, CDCA5, CDCA8, CDK1, CDKN2A, CDKN3, CDT1, CDX2, CENPA, CENPE, CENPF, CENPI, CENPK, CENPL, CENPM, CENPN, CENPO, CENPU, CENPW, CEP55, CGA, CGAS, CHAC1, CHAC2, CHAF1B, CHEK1, CHRNA3, CHRNA5, CHRNA9, CHRNB4, CHTF18, CIT, CKAP2L, CKMT1A, CKMT1B, CKS2, CLDN16, CLEC4D, CLEC4E, CLEC6A, CLSPN, CNR2, CNTN5, COL10A1, COL11A1, COL11A2, COMP, CR2, CSAG1, CSF2, CST1, CST2, CST4, CTLA4, CTPS1, CXCL10, CXCL11, CXCL13, CXCL9, CXCR3, CXCR5, CYP27C1, DAZL, DBF4, DDC, DDX4, DEPDC1, DIAPH3, DKK1, DLGAP5, DLX5, DLX6, DMP1, DNA2, DNAH17, DNAH8, DNMT3B, DONSON, DRD3, DRD4, DSCC1, DTL, E2F1, E2F2, E2F7, E2F8, ECT2, EFNA2, EFNA3, EME1, EOMES, EPHA8, EPHB2, ERCC6L, ESCO2, ESPL1, EXO1, EZH2, F2, F5, FANCA, FANCB, FANCD2, FANCG, FANCI, FASLG, FBN2, FBXO43, FCAR, FCGR1A, FCRLA, FOXD3, FOXH1, FOXM1, FOXP3, FPR2, FTCD, FUT3, FXYD4, GABBR2, GAL, GAL3ST2, GALNT14, GALR2, GALR3, GEN1, GFRA3, GINS1, GINS2, GINS4, GJA3, GJB2, GJB6, GJD4, GLDC, GNG13, GNG3, GPHA2, GPR156, GRIN2D, GRM2, GRM4, GRM6, GRM8, GSTA2, GSTA5, GTSE1, GZMB, GZMK, H1-1, H1-3, H1-4, H1-5, H2AC11, H2AC12, H2AC13, H2AC14, H2AC16, H2AC17, H2AC18, H2AC19, H2AC20, H2AC21, H2AC4, H2AC8, H2BC10, H2BC11, H2BC13, H2BC14, H2BC15, H2BC17, H2BC18, H2BC26, H2BC3, H2BC4, H2BC6, H2BC7, H2BC8, H2BC9, H3C1, H3C10, H3C11, H3C12, H3C13, H3C2, H3C3, H3C7, H3C8, H4C1, H4C11, H4C12, H4C14, H4C15, H4C2, H4C3, H4C4, H4C5, H4C8, H4C9, HAPLN1, HASPIN, HELLS, HHLA2, HJURP, HK3, HKDC1, HMGA2, HMMR, HOXB13, HRK, HSD17B6, HSF2BP, HTR3A, HTR3B, HTR3E, IBSP, ICOS, ICOSLG, IDO1, IDO2, IFNB1, IFNG, IFNL1, IFNL2, IFNL3, IGF2BP1, IGF2BP3, IL11, IL12B, IL12RB1, IL12RB2, IL19, IL1A, IL1R2, IL21, IL21R, IL24, IL2RA, IL31RA, IL4I1, INSM1, IVL, KCNJ4, KCNJ6, KCNJ9, KCNQ3, KCNQ5, KIF11, KIF14, KIF15, KIF18A, KIF18B, KIF20A, KIF23, KIF2C, KIF4A, KIFC1, KIRREL2, KIRREL3, KISS1, KISS1R, KMO, KNL1, KREMEN2, LAG3, LCT, LHX8, LINGO1, LIPG, LMNB1, LTA, LTB, MAD2L1, MAEL, MAFA, MAGEA3, MAT1A, MCM10, MCM2, MELK, MFAP2, MIXL1, MKI67, MMP1, MMP10, MMP13, MMP3, MMP9, MND1, MS4A1, MSLN, MTBP, MTHFD2, MUC13, MUC16, MUC2, MUC5AC, MUC5B, MYBL2, MYBPH, MYCN, NCAN, NCAPG, NCAPH, NDC80, NEIL3, NEK2, NEU4, NKX2-5, NLRP7, NME1, NOTUM, NPHS1, NTSR1, NTSR2, NUF2, NYX, OIP5, OLIG1, OLIG2, ORC1, ORC6, ORM1, ORM2, OSM, P2RX5, PAX5, PAX6, PBK, PCLAF, PDCD1, PDX1, PGLYRP3, PGLYRP4, PIF1, PKMYT1, PLK1, PLK4, PLPP4, POLA2, POLE2, POU5F1, PPP2R2C, PRAC2, PRC1, PRKCG, PROC, PRSS1, PRSS2, PRSS3, PTPRN, PTTG1, PYDC1, RACGAP1, RAD21L1, RAD51, RAD51AP1, RAD54B, RAD54L, RDH12, RECQL4, RIMS2, RMI2, RPA4, RRM2, RTN4R, RUMY2, RUMY3, RXFP1, RXFP3, S100A7, S100A7A, SACK1D, SALL4, SCML2, SDS, SERPINB3, SERPINB4, SGO1, SGO2, SHCBP1, SHH, SIX3, SKA1, SKA3, SKP2, SLC12A1, SLC12A3, SLC17A8, SLC18A1, SLC30A10, SLC32A1, SLC5A5, SMC1B, SMC4, SOHLH1, SOST, SPAG5, SPC24, SPC25, SPDYC, SPRR1B, SRD5A2, STIL, TACC3, TAS1R3, TBR1, TBX20, TDO2, TERT, TG, TH, TICRR, TIGIT, TK1, TMIGD2, TMPRSS15, TNFRSF18, TNFRSF9, TNFSF4, TNNI3, TNNT1, TNR, TONSL, TOP2A, TPX2, TREM1, TREML2, TRIP13, TROAP, TRPA1, TRPM8, TRPV3, TTK, TYMS, TYRP1, UBE2C, UBE2S, UBE2T, UHRF1, ULBP1, ULBP2, UNC13A, WDHD1, WDR62, WNT10A, WT1, XRCC2, ZC3H12D, ZIC1, ZIC4, ZWINT

Column: Table1.xlsx-Table_S3-Table-S3_Cox_analysis_of_the_DEGs
Genes (122): ACTL8, AKR1E2, BCL11B, BCL2L14, BTLA, C8orf76, CAMK4, CAVIN4, CCDC28B, CCR5, CD19, CD1B, CD27, CD3G, CD48, CD5, CD6, CD8B, CENPI, CEP131, CIBAR2, CLNK, CORO1A, COXFA4L3, CRTAM, CST2, CXCL9, CXCR3, DTHD1, EOMES, FASLG, FBXO5, GARS1, GFI1, GPR171, GPR18, GPR25, GRM8, GZMA, GZMK, HDGFL1, HLA-DOB, HMGB3, HOXD12, IFNG, IGF2BP1, IL12B, IL18, IL21, IL26, IL2RG, IQANK1, ITK, IVL, JPH1, KCNK1, KIF21A, KIR3DL2, LAMP3, LCK, LEF1, LIMD2, MAP4K1, MINAR1, MORN3, MRPL13, NALF2, NFKBIE, NT5DC4, NUDCD1, OVOL1, PASK, PAX7, PCDHB2, PCDHGB1, PDCD1, PLK1, POP1, PRAME, PSCA, PSTPIP1, PTPN7, PXDNL, RAD54B, RASGRP1, RDH16, REM2, RHBDL1, SDC1, SELL, SH2D1A, SH2D2A, SH3BP1, SHISAL2A, SIRPG, SIT1, SLAMF6, SLC35A2, SLC7A5, SOCS1, SPIB, SPOCK2, SQLE, STAP1, SULT4A1, SVOPL, TESPA1, TIFAB, TIGIT, TIMM8A, TMIGD2, TMIGD3, TNFRSF13C, TNFRSF18, TPD52, TRAF3IP3, TRAT1, TUBA1C, UBASH3A, ULBP1, UPK2, ZAP70
